Gene lists read by software from the paper's tables and supplementary files (Rummagene). Names were converted to human gene symbols, whatever the organism studied; row order is not kept.

Genes (13): COMMD7, SREBF2, RBX1, LIMK2, PPP1R16B, TNRC6B, NOL12, ISM1, ESS2, TSPEAR, PKNOX1, COL20A1, EFCAB6
Column: mmc2.xlsx-DMR_Baseline_post_NACT_pCR-Gene_body

Genes (23): ARFRP1, TSPEAR, NDRG3, EYA2, AGPAT3, COL20A1, DDT, VPS16, TRIOBP, EFCAB6, ZMYND8, ABCG1, PPP1R16B, TAFA5, DSCAM, BRD1, KIF3B, TPTEP2-CSNK1E, HSF2BP, CACNG2, OSBP2, NAPB, RBFOX2
Column: mmc2.xlsx-DMR_post_NACT_post_Surgery_pCR-Gene_body

Genes (7): POLR2A, NR2F2, USF1, REST, MYC, MAX, CTCF
Column: mmc2.xlsx-DMR_post_NACT_post_Surgery_pCR-TFBS

Genes (5): DSCAM, SLX9, BCL2L13, MICAL3, SEZ6L
Column: mmc2.xlsx-DMR_post_Surgery_pCR_vs_RD-Gene_body

Paper: PMC11863947
